Paper: PMC9178173
Source: Rummagene, which extracts columns of genes from supplementary tables. Genes are given as human symbols even where the study used another organism, and not in the table's order.

Column: DataSheet_5.xls-pGGO_vs_Normal-LINC00656
Caption: Click here for additional data file
Genes (1246): A2M ABCA4 ABCA6 ABCA8 ABCA9 ABCC3 ABCC9 ABI3BP ABLIM3 ACE ACKR3 ACKR4 ACR ACSM3 ACTG2 ACTN2 ACVRL1 ACY3 ADAM28 ADAM33 ADAM8 ADAMTS1 ADAMTS15 ADAMTS7 ADAMTS8 ADAMTSL3 ADARB1 ADD2 ADGRE1 ADGRF1 ADGRG2 ADGRG3 ADGRL2 ADGRV1 ADH1A ADH1B ADIRF ADM ADM2 ADRA1A ADRA1B ADRA1D ADRA2C ADRB1 ADTRP AFAP1L1 AGER AGR2 AGR3 AGRP AGTR1 AHNAK AIF1L AKAP12 ALDH1A2 ALDH3A1 ALKAL1 ALKAL2 ALOX15 ALPG ALPK2 ALPP AMBP AMY1B ANGPT1 ANGPT4 ANGPTL1 ANGPTL7 ANKDD1B ANKRD1 ANKRD22 ANKRD24 ANKRD29 ANO2 ANO6 ANOS1 ANPEP ANXA10 ANXA3 AOC1 AOX1 APCDD1 APLN APLP1 APOBEC3A APOL3 AQP4 AQP6 AQP9 ARAP3 ARC ARHGAP28 ARHGAP29 ARHGAP40 ARHGAP6 ARHGEF15 ARHGEF16 ARHGEF19 ARHGEF26 ARHGEF4 ARL4D ARRB1 ARSI ASAH2B ASPA ASPHD1 ATOH8 ATP1A2 ATP6V1C2 AVPR2 AZU1 B3GALNT1 B3GNT3 B3GNT6 B4GALNT3 BAALC BAAT BCHE BCL11A BCL2L15 BCL6B BDH1 BDNF BEX1 BICDL2 BIK BLK BMP3 BMP5 BMPER BMX BPIFB2 BTLA BTNL9 C10orf67 C14orf132 C16orf89 C1QB C1QL2 C1QTNF2 C1QTNF7 C1orf115 C1orf198 C1orf53 C20orf202 C2CD4A C4BPA C5AR1 C6 C6orf141 C7 C8B CA10 CA4 CAB39L CACNA1F CACNB1 CACNG4 CALB2 CALCRL CAMK2N1 CAMP CAPN8 CARNS1 CASKIN2 CASQ2 CASS4 CATSPER1 CATSPER2 CAV1 CAV2 CAV3 CAVIN1 CAVIN2 CBFA2T3 CCBE1 CCDC178 CCDC198 CCK CCL16 CCL17 CCL19 CCL21 CCL22 CCL24 CCM2L CCN5 CCR4 CCR7 CD109 CD163L1 CD19 CD1A CD207 CD244 CD248 CD300C CD300E CD300LG CD34 CD36 CD5L CD79A CD79B CD93 CDCA7 CDH13 CDH23 CDH26 CDH3 CDH5 CDKN1C CDKN2A CDKN2B CDO1 CECR2 CELA2A CERKL CES1 CETP CFC1 CFD CHGB CHI3L1 CHRDL1 CHRM1 CHRM4 CHST1 CHST3 CILP2 CIT CITED4 CLDN11 CLDN18 CLDN2 CLDN3 CLDN5 CLDN6 CLDN9 CLEC14A CLEC1A CLEC4E CLEC4M CLIC3 CLIC5 CLIC6 CLSTN2 CMKLR1 CMTM2 CMYA5 CNFN CNTFR CNTN6 COBL COL10A1 COL12A1 COL13A1 COL17A1 COL5A3 COL6A1 COL6A2 COL6A6 COL9A2 COLEC11 COLGALT2 COMP CORO2B CORO6 COX4I2 COX7A1 COXFA4L2 COXFA4L3 CP CPA4 CPB1 CPED1 CPNE5 CR2 CREB5 CRLF1 CRTAC1 CRYAB CRYM CSGALNACT1 CSPG4 CST2 CST4 CST6 CT45A2 CT45A6 CTHRC1 CTLA4 CTNNAL1 CTNND2 CTSH CTSW CX3CR1 CXCL13 CXCL14 CXCL5 CXCR1 CXCR2 CXCR5 CYBRD1 CYP1A1 CYP24A1 CYP26B1 CYP27C1 CYP2F1 CYP3A5 CYP3A7 CYP4B1 CYS1 CYYR1 DACH1 DAGLA DAW1 DCN DDR2 DEFA1 DEFA1B DEFB1 DEFB124 DENND2A DERL3 DES DGCR6 DIPK2B DIXDC1 DKK1 DKK2 DLL1 DLX3 DMRT2 DMRTA2 DNAH11 DNAH5 DNAI4 DNASE1L3 DNASE2B DOCK4 DOK6 DPEP1 DPEP2 DPP4 DPP6 DPY19L2 DSC3 DST DYSF ECM2 ECSCR EDA EDN1 EDNRA EDNRB EEPD1 EFCC1 EFEMP1 EFNB1 EFR3B EGFL7 EGFLAM EGR3 EHF ELAPOR1 ELAPOR2 ELF3 EMCN EML1 ENPP2 ENTREP1 ENTREP2 EPAS1 EPB41L2 EPB41L3 EPCIP EPHA10 ERCC8 ERG ERICH4 ERVFRD-1 ESM1 ETFBKMT ETV4 EXOSC7 F10 FA2H FAAH2 FABP4 FABP5 FAIM2 FAM107A FAM110B FAM124A FAM124B FAM13C FAM167A FAM178B FAM228B FAM25C FAM43A FAM89A FANCA FAXC FAXDC2 FBLN1 FBN3 FCAMR FCAR FCGBP FCGR3A FCN3 FCRL5 FCRLA FDCSP FERMT1 FERMT2 FEZ1 FEZF1 FFAR4 FGD5 FGF10 FGF18 FGF2 FGF5 FGFBP2 FGFR4 FGL1 FGR FHL1 FHL5 FIBCD1 FIBIN FLNC FLT4 FN1 FOLR3 FOXA3 FOXC2 FOXF1 FOXF2 FOXP3 FPR1 FPR2 FRAS1 FRMD3 FRMD5 FST FUT2 FUT3 FXYD1 FXYD2 FYB2 FZD1 FZD10 FZD2 FZD8 G0S2 GABBR2 GALNT13 GALNT16 GALNT18 GALNT9 GARNL3 GAS1 GATA2 GCNT3 GCOM1 GCSAML GDF10 GDF15 GDF5 GFOD1 GFPT2 GFRA3 GGT5 GGTLC3 GHR GIMAP6 GIMAP8 GINS3 GJA4 GJA5 GJB1 GJB2 GJB6 GJC2 GJD3 GKN2 GLB1L3 GLDN GLP2R GLS2 GNAZ GNG11 GNLY GNPDA2 GOLGA7B GP9 GPA33 GPBAR1 GPC3 GPC5 GPC6 GPER1 GPIHBP1 GPM6A GPM6B GPR146 GPR153 GPR160 GPR161 GPR20 GPR25 GPRIN2 GPSM1 GPT2 GPX3 GRHL1 GRIA1 GRID1 GRIK4 GRK5 GSDMA GSDMC GSTA1 GSTM5 GUCA2A GYG2 GYPE GZMB GZMH H3C12 HABP2 HAS1 HBA2 HBB HBEGF HBG1 HCAR2 HECW2 HEG1 HEY1 HEY2 HEYL HGD HHIP HIF3A HIGD1B HK3 HKDC1 HLX HMCN2 HMGB3 HMGCLL1 HMGCS2 HOATZ HOOK1 HOXA3 HOXB8 HOXC13 HOXD1 HOXD11 HP HPD HPGD HRCT1 HS6ST2 HSD11B1 HSPA12B HSPA2 HSPB6 HTR3C HTRA3 ID1 ID4 IGF2 IGFBP6 IGLL5 IGSF1 IGSF10 IGSF21 IHH IL13RA2 IL1A IL1B IL2RA IL33R IL37 IL6 INKA1 INKA2 INMT IP6K3 IQANK1 IQCJ-SCHIP1 IQSEC3 IRF4 IRX5 IRX6 ITGA8 ITGBL1 ITIH5 ITLN1 ITLN2 ITPRID1 IVL IYD JAM2 JCAD JSRP1 KANK2 KANK3 KANK4 KAZN KCNA5 KCNH2 KCNIP1 KCNIP3 KCNK17 KCNK3 KCNK5 KCNMB4 KCNQ3 KCNT2 KCNV1 KDR KIAA1328 KIF12 KIF26A KIF26B KISS1 KL KLF2 KLF4 KLHDC8A KLHL17 KLK10 KLK11 KLK7 KLRD1 KLRF1 KLRG2 KRT15 KRT4 KRTCAP2 L3MBTL1 LAMA3 LAMA4 LAMC3 LAMP3 LARGE2 LARP6 LCN12 LCN2 LDB2 LDB3 LDLRAD2 LEMD1 LGALS9B LGI3 LGI4 LGSN LHFPL6 LIFR LILRA5 LIMCH1 LIN7A LIPE LMF1 LMO2 LOC102724197 LOC102724971 LPL LRATD1 LRP4 LRP8 LRRC10B LRRC26 LRRC31 LRRC36 LRRC8E LRRN3 LRRN4 LRRN4CL LTB LTBP4 LTF LY6D LY6K LYPD2 LYVE1 MAB21L4 MACF1 MACROD2 MALL MAMDC2 MAMSTR MAOB MAP2 MAP7D2 MAPK4 MARCO MASP1 MATN2 MATN3 MCAM MCC MCEMP1 MCOLN3 MDGA1 MEDAG MEIS1 MEIS2 MEOX2 MESP1 MESP2 MFAP4 MFAP5 MGAT3 MICALL2 MLC1 MME MMP1 MMP11 MMP12 MMP13 MMP7 MMP9 MMRN1 MMRN2 MN1 MORN5 MPDZ MPIG6B MRGPRF MROH6 MS4A1 MS4A15 MSR1 MSRB3 MSX1 MT1M MUC21 MUC3A MUC5B MYBL2 MYBPH MYCT1 MYH10 MYL9 MYOC MYOZ1 MYRF MZB1 NAALAD2 NACAD NAGS NCALD NCCRP1 NCKAP5 NDRG2 NDRG4 NDUFAF6 NEBL NECAB1 NECTIN4 NEK11 NES NEXN NFASC NGF NHS NIBAN3 NID2 NIM1K NKD1 NKG7 NMNAT3 NMUR1 NOL4 NOS1 NOTUM NOVA2 NPAS1 NPHP1 NPNT NPR3 NPTX1 NPY1R NR0B2 NRAP NRARP NRN1 NTNG1 NTRK2 NTS NUGGC NXF3 NXPH3 OASL ODAM OGN OLFML1 OLFML2A OLFML3 OMD ORM1 OSCAR OTUD1 OVCH1 OVOL1 P2RY1 P2RY10 PABIR3 PABPC1L PACRG PAH PALM PALM2AKAP2 PAX5 PBX1 PC PCDH12 PCDH18 PCDHB15 PCDHB7 PCDHGA1 PCK1 PCOLCE2 PCP2 PCSK1N PCSK4 PCSK6 PCSK9 PCYOX1 PDE10A PDE1C PDE2A PDE5A PDE8B PDGFB PDK4 PDPN PDZD2 PEAR1 PENK PF4 PGA4 PGAP1 PGAP4 PHLDA2 PHOSPHO1 PHYHIP PI16 PKDCC PKHD1 PKHD1L1 PKIA PKIB PKNOX2 PLA2G10 PLA2G2A PLA2G2D PLA2G3 PLAC9 PLCD3 PLCE1 PLCXD2 PLEKHH2 PLPP2 PLPP3 PLXNB3 PMCH PMP22 PNMA3 PNMT PNOC POLA2 POPDC1 POU2AF1 PPARG PPARGC1B PPBP PPFIBP1 PPP1R14A PRELP PRF1 PRG4 PRKCE PRKG2 PRMT8 PROC PROM2 PRPH PRR15 PRR5 PRR9 PRRG3 PRRT3 PRSS22 PRSS35 PRUNE2 PRX PSAT1 PSME3 PTCHD4 PTGER3 PTGFR PTGIS PTN PTPN21 PTPRB PTPRD PTPRO PTPRQ PTPRR PTX3 PVALB PYCR1 RAB11FIP1 RAB26 RAB27B RADIL RAET1G RAI2 RAMP2 RAMP3 RAP1GAP RAPGEF4 RASAL1 RASD2 RASEF RASGRP4 RASL12 RBBP8NL RBP1 RBP2 RBP4 RBPMS2 RECK REEP1 REEP6 REM1 RERG RERGL RETREG1 RGCC RGS17 RGS2 RGS4 RGS9 RHBDL1 RHBDL2 RHCG RHOH RHOJ RHPN1 RIMKLA RIMS4 RINL RMI2 RNF112 RNF182 RNF217 ROBO2 ROBO4 ROR1 RPRM RSPO1 RSPO2 RSPO3 RSPO4 RTKN2 RTN1 RTN4RL2 RUNX1T1 RXFP1 S100A12 S100A4 S100A8 S100B S1PR1 S1PR5 SALL4 SAMD14 SASH1 SBF2 SBSPON SCARA5 SCD5 SCEL SCGB3A1 SCN2B SCN4B SCN7A SCNN1G SCTR SCUBE1 SDR42E1 SEMA3D SEMA3G SEMA5A SEMA5B SEMA6A SEMA6D SERINC2 SERPIND1 SERPINE1 SERPINI2 SERTM1 SEZ6L2 SFN SFRP1 SFRP2 SFRP5 SFTPA1 SFTPA2 SFTPC SGCE SGCG SGPP2 SH2D1B SH2D3C SH3BP5 SH3GL2 SH3GL3 SHANK3 SHISA8 SHROOM4 SIGLEC1 SIRPA SIX4 SLC13A4 SLC16A12 SLC16A7 SLC17A9 SLC19A3 SLC22A3 SLC22A31 SLC2A12 SLC31A2 SLC39A8 SLC51B SLC5A1 SLC5A4 SLC5A9 SLC67A1 SLC6A3 SLC6A4 SLC7A10 SLC7A11 SLC7A4 SLC7A5 SLC9A5 SLCO1A2 SLCO2A1 SLCO4A1 SLIT2 SLIT3 SLN SMAD9 SMIM22 SMIM8 SMPD3 SMTNL2 SNAI2 SNCA SNCG SOSTDC1 SOX17 SOX7 SP6 SPAAR SPAG17 SPARCL1 SPATA4 SPDEF SPEF2 SPINK1 SPOCD1 SPOCK1 SPOCK2 SPP1 SPRR2F SPTB SPTBN1 SPTBN2 SPX SRMS SRPX SSR4 SSTR1 ST6GALNAC1 ST6GALNAC3 ST6GALNAC5 ST8SIA6 STAC STAP1 STARD13 STARD8 STARD9 STEAP3 STK32A STMN2 STON1 STX11 STX1A STXBP6 SUGCT SULT1C2 SULT1C4 SULT2B1 SVEP1 SYDE1 SYN3 SYNC SYNM SYNPO2 SYT4 SYTL1 SYTL5 TAL1 TAMALIN TBX2 TBX3 TBX4 TBX5 TCEAL2 TCEAL7 TCF21 TCOF1 TDP1 TEAD4 TEK TENT5B TENT5C TESC TEX55 TFPI2 TGFB2 TGFBR3 TGM1 THBD THBS4 THSD1 TIE1 TIMP2 TIMP3 TINAGL1 TINCR TIPE3 TLR10 TLR8 TM4SF4 TMC2 TMEM100 TMEM156 TMEM184A TMEM204 TMEM252 TMEM255A TMEM278 TMEM35A TMEM47 TMEM59L TMEM74B TMEM92 TMOD1 TMPRSS3 TMPRSS4 TMSB15A TMT1B TNFRSF17 TNNC1 TNNT2 TNS1 TNS3 TOP2A TOX2 TOX3 TP63 TPRG1 TREM1 TRIM2 TRIM58 TRNP1 TRPV4 TSPAN18 TSPAN2 TSPAN32 TTLL7 TTR TUBB6 TULP2 TWIST2 UACA UGT2B15 UPK3A UPK3B VAT1L VAV3 VEGFD VGLL3 VIP VIPR1 VLDLR VPREB3 VSIG1 VSIG4 VSNL1 VSTM4 VWA3A VWF WASF3 WFDC12 WFDC2 WFS1 WIF1 WNT10A WNT3A WNT7A WNT9A WT1 WWC2 XAGE1B XDH YPEL4 ZBED2 ZC3H12D ZDHHC14 ZDHHC19 ZFP28 ZFP82 ZFYVE9 ZNF331 ZNF347 ZNF365 ZNF423 ZNF620 ZNF750 ZNF774 ZNF778 ZNF90 ZUP1

Column: DataSheet_5.xls-Lasoo-PAH
Caption: Click here for additional data file
Genes (13): CMKLR1 DKK1 EMCN FAIM2 FGF5 HABP2 KCNV1 MGAT3 NPAS1 OLFML1 PCP2 PI16 TMOD1
